Gene lists read by software from the paper's tables and supplementary files (Rummagene). Names were converted to human gene symbols, whatever the organism studied; row order is not kept.

Genes (11): HINT1, MPV17, SYNE2, TRPV4, POLG2, PNKP, SLC5A7, PMP22, MME, RYR1, SCN9A
Column: tjmed-55-06-1475.nxml-Table-Gene_s

Paper: PMC12779042
